Gene lists read by software from the paper's tables and supplementary files (Rummagene). Names were converted to human gene symbols, whatever the organism studied; row order is not kept.

Genes (8): CDKN1A TRAF6 CUL5 INPP5D PTEN PRDM1 PIK3AP1 RICTOR
Column: fonc-09-00515.nxml--References
Caption: The miRNAs and their identified target genes are listed in **Table 1**  Summary of miRNAs and their target genes in NKTCLDownregulationPTEN, PDCD4SHIP1PRDM1PTENPIK3AP1RICTORCUL5CDKN1ATRAF6

Paper: PMC6584837
